Paper: PMC2361822
Gene lists read by software from the paper's tables and supplementary files (Rummagene). Names were converted to human gene symbols, whatever the organism studied; row order is not kept.

Column: 92-6602612a.nxml--Unnamed_0
Caption: primer sequences and MgCl2 concentrations used for each single PCR reaction are shown in **Table 1**  Primers used for semiquantitative RT–PCR analysesTHBDGRCC10FABP7H2AFJTYRP1MYL6D4S234ECD74C7orf20COL6A1CGI-127RRAGDMYADMHRFLJ10349ARF4CTSLPGK1CKS2CDKN3NCK2ITGB5UBE2SDUSP6GDF15GAPDHβ-Actin
Genes (25): CKS2 CDKN3 HR YPEL5 MYL6 ITGB5 GDF15 C12orf57 RRAGD NSG1 MYADM GAPDH PGK1 CD74 CTSL GET4 FABP7 UBE2S COL6A1 ARF4 DUSP6 NCK2 THBD TYRP1 H2AJ
